Paper: PMC6865145
Gene lists read by software from the paper's tables and supplementary files (Rummagene). Names were converted to human gene symbols, whatever the organism studied; row order is not kept.

Column: ol-18-06-5801.nxml--Gene
Caption: Primer-BLAST software; their concentrations, as well as experimentally established reaction conditions, are presented in **Table II**  Details of qPCR assaysSHHmRNAPTCH1SMOGLI1GUSB
Genes (5): GLI1, GUSB, PTCH1, SHH, SMO
